Source: Rummagene, which extracts columns of genes from supplementary tables. Genes are given as human symbols even where the study used another organism, and not in the table's order.

Genes (37): CCL11, CCL17, CCL2, CCL20, CCL3, CCL5, CSF2, CXCL1, CXCL10, CXCL11, CXCL5, CXCL8, CXCL9, IFNA2, IFNG, IL10, IL11, IL12A, IL12B, IL13, IL15, IL17A, IL17F, IL18, IL1A, IL1B, IL2, IL21, IL22, IL27, IL33, IL4, IL5, IL6, IL9, TNF, TSLP
Column: mmc1.xlsx-SuppTable1-Gene
Caption: Multimedia component 1

Paper: PMC8487953
